Source: Rummagene, which extracts columns of genes from supplementary tables. Genes are given as human symbols even where the study used another organism, and not in the table's order.

Genes (5): C2 C3 C4A C5 C6
Column: fmed-08-772956.nxml--Unnamed_0
Caption: **Table 2**  Kendall's Tau-B correlation coefficient of curiosity with other parameters(A) Self-reported factorsC1C2C3C4C5C6(B) Objective video-viewing pattern

Paper: PMC8602070
